Paper: PMC5105166 (part 2 of 2)
Gene lists read by software from the paper's tables and supplementary files (Rummagene). Names were converted to human gene symbols, whatever the organism studied; row order is not kept.

Column: ncomms13331-s2.xlsx-Sheet1-Unnamed_8
Caption: Supplementary Data 1Details of sample cohort
Genes (15): CRLF2 CSF1R ETV6 FLT3 IGH IKZF1 IL7R KMT2A NUTM1 PAX5 PDGFRB RUNX1 SH2B3 TCF3 ZNF384

Column: ncomms13331-s11.xlsx-Sheet1-Supplementary_Data_10_Overlap_of_upregulated_genes_in_MEF2D-rearranged_cases_with_public_ChIPseq_RNAseq_data
Caption: Supplementary Data 10Overlap with public ChIPseq-RNAseq data
Genes (1720): A3GALT2 AACS AADAT AAGAB AASS ABAT ABCA3 ABI2 ACACB ACBD3 ACOT12 ACOT7 ACP6 ACSBG2 ACTA1 ACTR3B ADAM10 ADAM21 ADAM22 ADAM23 ADAM33 ADAMTS1 ADAMTS13 ADAMTS18 ADAMTS6 ADAMTS7 ADAMTSL2 ADARB1 ADAT1 ADAT2 ADCY1 ADCY2 ADCY5 ADCY8 ADCY9 ADD2 ADGRB2 ADGRD1 ADGRG6 ADK ADO ADORA2B ADSL ADSS1 AEBP1 AGBL2 AGBL5 AGL AGMAT AGO3 AHCY AHCYL1 AHI1 AHNAK2 AIFM2 AJM1 AK2 AKAP1 AKAP9 AKR7A3 AKR7L AKT1 AKT3 ALDH18A1 ALDH4A1 ALDH9A1 ALKBH3 ALKBH8 ALPK3 AMBN AMELX AMER2 AMOTL1 AMPD2 ANAPC1 ANGPTL7 ANK3 ANKRD13B ANKRD29 ANKRD30B ANKRD33B ANKRD35 ANKRD36 ANKRD52 ANKRD7 ANO5 ANO8 ANTKMT AOC2 AOC3 AP1AR AP5B1 APBB2 APC2 APIP APLN APP AQP8 ARHGAP10 ARHGAP20 ARHGAP32 ARHGAP44 ARHGAP6 ARHGDIG ARHGEF25 ARHGEF9 ARID3C ARIH2 ARL6 ARL9 ARMC9 ARMH4 ARX ASAP2 ASCL5 ASIC1 ASNS ASPNAT ASS1 ASTN1 ASXL1 ATAD3A ATF5 ATG101 ATG4D ATIC ATMIN ATP10D ATP13A1 ATP13A4 ATP1A3 ATP23 ATP2B2 ATP2B3 ATP4A ATP8B3 ATPAF1 ATRN AURKC AVPR1B AZIN2 B3GALNT2 B3GAT2 B3GNT7 B4GALNT1 B4GALT2 B4GALT7 BACE1 BACH2 BAG2 BAHD1 BAIAP2L2 BAZ1B BBS4 BCAN BCAS4 BCAT1 BCKDHB BCL11B BCL2L11 BCL6 BCL9 BCOR BCR BDH1 BDH2 BEND3 BEND4 BEND6 BEST3 BIK BIVM BLTP2 BLTP3A BMP8A BMS1 BNIPL BOC BPHL BRF1 BRPF1 BRSK1 BSN BTBD1 BTBD3 BTBD6 C11orf91 C15orf61 C16orf46 C16orf86 C16orf96 C1orf198 C1orf56 C20orf144 C20orf202 C20orf96 C21orf91 C2CD2L C2CD3 C2orf78 C4orf46 C5orf63 C7orf57 C9orf50 CACFD1 CACHD1 CACNA1S CACNG3 CAD CADM4 CALHM1 CALML6 CALU CAMK2D CAMK4 CAMKV CAMSAP3 CAPRIN1 CARD9 CARMIL2 CASKIN1 CAV3 CAVIN4 CBFA2T2 CBLIF CBS CBX6 CCDC134 CCDC136 CCDC14 CCDC27 CCDC38 CCDC6 CCDC69 CCDC74B CCDC78 CCDC80 CCDC85C CCDC86 CCDC87 CCDC89 CCER2 CCM2L CCNO CCNP CCT2 CCT8 CD200R1L CD320 CD81 CDC20B CDH15 CDH16 CDH17 CDH4 CDHR2 CDK13 CDK8 CDKN1C CDKN2AIP CDR2L CEACAM19 CECR2 CELF5 CELSR2 CEP104 CEP250 CEP70 CEP85 CERCAM CES3 CFAP119 CFAP20DC CFAP36 CFAP52 CFAP65 CGREF1 CHAC1 CHAF1A CHCHD3 CHCHD7 CHD1L CHD5 CHEK1 CHERP CHMP4B CHPF CHRNA3 CHRNB1 CHRNB4 CHRND CHST5 CIB2 CIBAR1 CILP CILP2 CIMIP5 CKM CLCN2 CLCN4 CLCNKA CLDN4 CLEC11A CLPTM1L CLUH CLVS1 CLYBL CMSS1 CMYA5 CNIH3 CNKSR1 CNNM1 CNNM2 CNOT12 CNPY2 CNR1 COA7 COBL COL1A1 COL4A1 COL4A2 COL7A1 COL8A2 COQ10A CORIN COXFA4L2 CPED1 CPLANE2 CPLX1 CPNE7 CPSF6 CPXM2 CRABP2 CRACR2B CRB2 CROT CRTAC1 CSF1 CSMD1 CSNK1E CSNK2A1 CSPG4 CSPG5 CSPP1 CTCF CTNNA2 CTNNBL1 CTU2 CTXN1 CUX1 CUX2 CYFIP2 CYP1A2 CYP27B1 CYP2C8 CYP2D6 CYP4F11 CYP4V2 CYP4Z1 CYP51A1 CYSRT1 DAAM1 DACT3 DALRD3 DAPK3 DAZL DBI DBN1 DCAF4 DCAF4L1 DCHS2 DCLK2 DCLK3 DCT DCTD DDR2 DDX1 DDX19A DDX20 DDX25 DDX41 DDX51 DDX54 DEGS2 DENND5B DEPDC1B DERL3 DESI2 DFFB DGKD DGKH DGKI DHRSX DHX30 DHX32 DHX33 DHX37 DHX57 DIXDC1 DLAT DMBT1 DNAAF1 DNAAF5 DNAAF8 DNAAF9 DNAH11 DNAI4 DNAI7 DNAJC24 DNAJC5G DNMT3B DOK7 DPH2 DPP3 DPP6 DQX1 DRAXIN DRICH1 DRP2 DSTN DTWD2 DTX3 DUOX2 DUOXA1 DVL2 DVL3 DYM DYNC1I1 DYNC2LI1 DYRK3 DZANK1 DZIP3 E2F2 E2F3 EARS2 EDC4 EDIL3 EFCAB6 EFL1 EFNB3 EFR3B EGR2 EIF2AK4 EIF4EBP2 EIF4ENIF1 EIF4G1 EIF4H EIPR1 ELAC2 ELAVL1 ELAVL3 ELF3 ELOA2 ELOVL6 EMC1 EML6 ENOPH1 ENTPD8 EOGT EPAS1 EPB41L1 EPB41L3 EPB41L4B EPB41L5 EPHA10 EPHA3 EPHA8 EPRS1 EPS8L2 ERBB4 ERC2 ERCC2 ERCC3 ERGIC1 ERICH4 ERP29 ESAM ESF1 ESM1 ESR1 ESRRG ESYT1 ESYT2 ESYT3 ETFA EXOG EXT2 EXTL1 EYA1 EYA4 F12 FABP5 FAH FAHD2B FAIM FAM107B FAM149A FAM167B FAM169A FAM171A2 FAM222A FAM227A FAM229B FAM3C FAM86B1 FANCD2OS FANK1 FASN FAT1 FBLIM1 FBLN7 FBN3 FBRSL1 FBXL16 FBXL18 FBXO10 FBXO22 FBXO25 FBXO4 FBXO43 FBXW12 FCHSD1 FDX1 FER1L6 FGD4 FGF11 FGF9 FGFR4 FHOD3 FKBP10 FKBP7 FLG FLNC FLRT1 FMNL2 FMO2 FMO3 FMO4 FMOD FNDC8 FOXE3 FOXF1 FOXF2 FOXI1 FOXRED2 FRMD5 FRMPD1 FSCN3 FSTL1 FTO FUCA2 FUT6 FZD2 G6PC2 GABRA2 GABRG1 GAL3ST3 GALNT14 GALNT15 GALNT16 GAN GAREM1 GARIN1B GARIN5A GARS1 GATAD1 GCAT GCGR GCSAM GCSH GEMIN4 GFER GFI1 GFOD2 GFPT1 GFRA3 GGA1 GIPR GIT1 GK5 GLDC GLG1 GLRX5 GLT1D1 GLYR1 GM2A GMCL1 GNAT1 GNG3 GNL3 GOLM2 GOT2 GPATCH4 GPD1 GPHRB GPI GPLD1 GPR137C GPR153 GPR180 GPR26 GPR52 GPR62 GPR63 GPRASP3 GPT2 GRB10 GRB14 GREB1 GRID1 GRIK3 GRIN1 GRIP1 GRK1 GRK4 GRM4 GRSF1 GRXCR2 GSTM4 GTF2IRD1 GTF3C1 GTPBP3 GTSE1 GUCA1A H2AZ2 H2BW2 HACD1 HACD3 HAGHL HAPLN2 HAS3 HCFC1 HCN2 HDAC1 HDAC3 HDAC9 HDGF HDGFL3 HDIP1 HECTD4 HES2 HES3 HGFAC HGS HHIPL1 HHLA1 HIBADH HID1 HIP1 HIRA HMCES HMGCS2 HNRNPR HOOK2 HOPX HORMAD2 HPCA HPGD HPSE2 HSD11B1L HSD17B12 HSP90AA1 HSPB6 HSPB7 HSPD1 HTR1D HUNK HYOU1 ICA1L ID4 IDH3B IFITM10 IFNLR1 IFT122 IFT140 IFT172 IFT22 IFT88 IGDCC4 IGFBP7 IGFL4 IGLL5 IGSF3 IGSF8 IKZF2 IKZF4 IL13RA2 IL19 IL20 IL34 ILF3 IMMP2L IMPDH2 INA INHA INHBE INTS10 INTS15 INTS9 IP6K3 IPO5 IQCC IQCH IQGAP3 IRAG2 IRAK1BP1 IRF2BP1 IRF4 IRS1 ISG20L2 ISM2 ITIH1 JAG2 JARID2 JCHAIN JPH3 KATNAL2 KATNB1 KBTBD13 KBTBD4 KBTBD6 KCNC1 KCNC4 KCND3 KCNH8 KCNIP3 KCNJ11 KCNJ14 KCNJ2 KCNJ4 KCNJ6 KCNJ9 KCNMA1 KCNMB3 KCNMB4 KCNN3 KCNQ3 KCNQ5 KCNS3 KDELR2 KDM1A KDM1B KDM5B KHDC1L KHDC3L KHDRBS1 KIAA1958 KIF15 KIF24 KIF4B KIF5A KIF7 KLC2 KLHDC9 KLHL11 KLHL13 KLHL25 KLHL27 KLHL31 KLHL33 KLHL35 KLHL42 KLK14 KLKB1 KSR2 KTI12 KTN1 LAMA3 LAMP3 LARP1B LARS1 LARS2 LCK LCLAT1 LDLRAD4 LETM1 LGR6 LHX3 LIMA1 LIMK1 LIPC LIPI LMNB1 LMNB2 LONP1 LOXL4 LRP2 LRPPRC LRRC1 LRRC10 LRRC14B LRRC20 LRRC31 LRRC34 LRRC37A3 LRRC3B LRRC58 LRRC61 LRRD1 LRRIQ4 LRRN4CL LSM12 LTBP2 LTBP3 LTV1 LYPD1 LZTFL1 LZTS1 MACROD1 MACROH2A2 MAD2L2 MAGI1 MAGI2 MAN2A2 MANEAL MANSC4 MAP1B MAP2 MAP3K1 MAP3K4 MAP3K7CL MAP3K9 MAP6 MAP6D1 MAPK13 MAPK4 MAPKAPK2 MAPKAPK5 MARCHF9 MARK4 MARS1 MARS2 MAST1 MBOAT1 MCCC2 MCF2L2 MCFD2 MCM7 MCRIP2 MDH1B MDH2 MDM2 ME2 MED24 MEGF8 MEIOC MEP1B METAP1D METRN METTL21C METTL2A MEX3A MEX3C MFGE8 MFSD2A MGAT5B MICAL3 MIER2 MINAR1 MINDY2 MIPEP MIXL1 MLEC MLN MMP11 MOBP MOK MPC1 MPP2 MPV17L MPZL1 MRAP2 MROH8 MROH9 MRPL16 MRPL19 MRPL42 MRPS25 MRPS5 MRTFA MS4A2 MSANTD1 MSH2 MSH4 MSH6 MTCL1 MTCL2 MTFMT MTHFD1L MTHFD2 MTIF2 MTMR2 MTOR MTRF1L MTSS2 MTX2 MUC20 MUL1 MYADML2 MYBBP1A MYBPC2 MYBPHL MYH10 MYH7B MYL3 MYLK MYLK2 MYLK3 MYO18B MYOG MYOM2 MYORG MYOZ1 MYRFL N4BP3 NAA60 NAB2 NABP2 NANP NAT10 NAT14 NAT16 NAXE NBEA NCKAP5 NCMAP NCOR1 NCR3LG1 NDC1 NDUFAF3 NDUFAF4 NECAB3 NECTIN1 NEK10 NELFA NELFCD NEU3 NEUROD2 NF2 NFATC1 NFATC4 NFS1 NFXL1 NHSL1 NIBAN3 NICN1 NIPA1 NIPA2 NIPAL1 NIPSNAP1 NIPSNAP2 NIT2 NKAIN3 NKPD1 NLE1 NLGN2 NLK NLN NNT NODAL NOL10 NOL4L NOLC1 NOMO1 NOP14 NOTUM NOXA1 NPAS1 NPAS4 NPC1L1 NPHP1 NPHP4 NPHS1 NPIPB6 NPM3 NPTXR NPW NR1I2 NR1I3 NR2C1 NR2F6 NR4A1 NRG3 NRG4 NRL NSD1 NSD2 NTN3 NUCB2 NUCKS1 NUDT10 NUDT17 NUDT21 NUDT6 NUMA1 NUP155 NUP210 NUP93 NWD1 NYNRIN OBSL1 ODAD1 ODC1 OLA1 OPN1SW OPN3 OR7D2 ORC6 OSCP1 OSR2 OTUD6B OTUD7A OVGP1 OXCT1 OXCT2 OXSM OXTR P3H4 P4HTM PA2G4 PABPC1L PABPC4 PAICS PANK1 PARD6A PARD6B PARP1 PARP3 PAXIP1 PBK PCBD1 PCBD2 PCBP3 PCBP4 PCCB PCDH9 PCGF6 PCSK4 PCSK9 PCYT1B PDCD11 PDE10A PDE12 PDE1C PDE4A PDE4C PDE6G PDIA6 PDPN PDRG1 PEBP1 PELI3 PELP1 PEX1 PEX5L PEX6 PFAS PFKM PGA5 PGBD1 PGM1 PHACTR1 PHC2 PHF14 PHKG2 PHLDB2 PHLPP1 PICK1 PIK3AP1 PIK3R3 PINX1 PIP4K2C PIP5K1B PIP5KL1 PITPNA PITPNM2 PITPNM3 PJVK PKDREJ PKHD1 PKIA PLA2G10 PLA2G15 PLA2G1B PLAGL2 PLCD4 PLCG1 PLCH2 PLCL2 PLD4 PLEKHA7 PLEKHA8 PLEKHH1 PLGLB1 PLP1 PLPP1 PLPP2 PLVAP PLXNB1 PM20D1 PMEPA1 PMS2 PNMA2 PNMA3 PNPT1 PODXL POFUT3 POGK POGLUT1 POLA1 POLD2 POLDIP2 POLM POLR1B POLR2D POLR3B POLR3G POLRMT POM121 POU2AF3 PPA1 PPA2 PPAN PPARA PPARGC1A PPFIA3 PPFIA4 PPM1E PPM1G PPM1H PPM1L PPP1CC PPP1R21 PPP2R2D PPP2R3B PPP2R5D PPP5C PRCP PRDM6 PRELID2 PRELID3A PRICKLE2 PRKCZ PRKDC PRKG1 PRKG2 PRKRA PRMT3 PRMT8 PROB1 PROM2 PROSER1 PROX1 PRPF19 PRPH PRR35 PRR7 PRSS55 PRSS56 PSAT1 PSEN2 PSMA8 PSMD14 PSMD2 PSMD3 PTCRA PTGER4 PTGES2 PTH1R PTHLH PTK7 PTN PTPMT1 PTPN2 PTPN21 PTPN7 PTPN9 PTPRB PTPRH PTPRK PTPRR PTPRU PTPRZ1 PURG PUS7 PVR PWWP3A PYCR1 PYROXD2 PYY QTRT1 R3HDM1 RAB11FIP3 RAB3IP RAB9B RABGAP1L RAD21L1 RAD54L2 RAE1 RALBP1 RANBP1 RANBP10 RAPGEF2 RAPH1 RARRES2 RASAL1 RASGRF1 RASGRP1 RASL12 RBFOX2 RBM15 RBMS2 RCC2 RCOR1 RCOR2 REEP2 REEP6 RELL2 REV1 RFC3 RFC5 RFK RFWD3 RGL4 RGN RGS22 RGS8 RHBDF1 RHBDL3 RHO RHOBTB1 RHOBTB3 RHPN1 RIC8B RIMKLA RIMOC1 RIMS3 RIN1 RIOK2 RMND5A RNF144B RNF187 RNF208 RNF223 RNF4 RNF40 RNF41 ROPN1 ROPN1B ROR1 RPAP2 RPGRIP1L RRAD RRBP1 RRP15 RRP7A RSRC1 RTKN2 RTL1 RTL6 RTN4RL1 RUNDC1 RUNX1 RWDD4 RXFP3 RXYLT1 SACK1E SALL2 SAMD15 SAMD4A SAMD7 SARM1 SBK1 SCAI SCAP SCIN SCN5A SCO1 SCT SDC1 SDCBP2 SDHA SDR9C7 SELENOS SEMA3A SEMA4C SEMA6C SEPTIN1 SEPTIN3 SERAC1 SERPINI1 SETD1A SETD6 SETDB1 SFRP5 SGK2 SGSM3 SH3RF2 SH3YL1 SHANK1 SHISA7 SHMT2 SHOX2 SIAE SIGLEC11 SLAIN1 SLC10A5 SLC16A4 SLC16A8 SLC22A1 SLC23A3 SLC25A10 SLC25A12 SLC25A13 SLC25A15 SLC25A23 SLC25A33 SLC25A35 SLC25A41 SLC26A1 SLC26A9 SLC27A2 SLC28A1 SLC29A2 SLC29A4 SLC2A10 SLC2A11 SLC30A2 SLC30A3 SLC35D4 SLC35F2 SLC36A2 SLC36A3 SLC39A14 SLC39A5 SLC41A1 SLC45A2 SLC46A1 SLC47A2 SLC4A3 SLC4A4 SLC4A7 SLC4A8 SLC4A9 SLC51B SLC67A2 SLC6A13 SLC6A17 SLC6A18 SLC6A5 SLC7A1 SLC7A3 SLC9B2 SLCO5A1 SLIT2 SLX4 SLX9 SMAD5 SMAP1 SMARCA4 SMARCB1 SMARCC1 SMARCC2 SMARCD1 SMIM24 SMIM7 SMO SMOC1 SMS SNAPC4 SNCB SND1 SNED1 SNTA1 SNTB1 SNX24 SNX32 SNX33 SOCS6 SORBS2 SORD SORT1 SOWAHA SOX11 SOX5 SP4 SPA17 SPAG16 SPAG6 SPATA20 SPATA24 SPATA25 SPDEF SPEF1 SPEG SPIB SPINK2 SPINT1 SPIRE1 SPMAP2 SPMIP2 SPRED2 SPTBN2 SPTBN5 SRGAP3 SRR SRRT SSB SSC5D SSRP1 SSUH2 ST3GAL2 ST6GALNAC4 ST8SIA2 ST8SIA6 STAC STAC3 STIM2 STIP1 STK36 STK39 STKLD1 STON1 STOX1 STRBP STX18 STXBP4 SUCNR1 SV2A SYCE1 SYNGAP1 SYNPO2L SYT5 SYTL2 SYVN1 TACC2 TAF1B TAF6 TBC1D1 TBC1D24 TBC1D32 TBC1D8 TBPL2 TBX4 TCERG1L TCF3 TCP10L TEAD4 TEKT2 TEKT3 TENM2 TENM4 TEX11 TEX14 TFDP2 TGFB3 TGFBR2 TGFBR3L THAP3 THBS3 THOC5 THOP1 THRA THSD1 TIFA TIMCC TIMM29 TIMM44 TIPRL TLE6 TLN2 TM6SF1 TM7SF2 TMEM117 TMEM128 TMEM132A TMEM132B TMEM132D TMEM135 TMEM150A TMEM151A TMEM151B TMEM183A TMEM184B TMEM198 TMEM200C TMEM201 TMEM231 TMEM232 TMEM266 TMEM35A TMEM38A TMEM54 TMEM59L TMEM64 TMEM67 TMEM72 TMEM9 TMEM97 TMPO TMPRSS9 TMSB15B TNFRSF13B TNNC2 TNNI1 TNPO2 TOMM34 TOMM40 TOP1MT TOP3A TP53AIP1 TP53BP1 TPP2 TPRN TPST1 TRAF5 TRAF7 TRIM16 TRIM17 TRIM37 TRIM54 TRIM72 TRIT1 TRMT44 TRMT61B TRO TRRAP TSFM TSHR TSLIG3B TSNAXIP1 TSPAN31 TSPAN4 TSR1 TSSK6 TTC19 TTC24 TTC8 TTF2 TTI2 TTL TTLL1 TTPAL TUBA3E TUBB2B TUBB3 TUBB4A TUBE1 TUBGCP4 TUFM TULP4 TVP23C TWNK TWSG1 TXLNA TXNDC12 TXNDC16 TXNDC8 TYSND1 TYW1 UAP1 UAP1L1 UBA2 UBA5 UBE2G1 UBE2I UBE3D UBN2 UBQLN4 UBXN11 UBXN2B UCN2 UGDH UGT3A1 UGT8 ULBP3 UNC5B UNC5D UPF1 UPK1A URB2 USB1 USP13 USP39 USP43 USP49 USP7 UTP18 UTP20 UTP4 VAC14 VANGL2 VARS1 VARS2 VASH2 VDAC1 VEGFC VGF VPS13A VPS13B VPS37D VSIG2 VTN VWA8 VWC2 VWCE WAPL WDR19 WDR20 WDR33 WDR35 WDR36 WDR43 WDR59 WDR64 WDR86 WIZ WTIP WWC3 WWOX XIRP1 XPO5 XPOT XXYLT1 XYLT1 XYLT2 YARS1 YTHDF1 YTHDF2 ZAP70 ZBED3 ZBED4 ZBTB2 ZBTB35 ZBTB39 ZC3H12B ZC3H7B ZC3H8 ZCCHC18 ZDHHC14 ZFHX2 ZFP1 ZFP30 ZFP36L1 ZFP64 ZFP82 ZFYVE21 ZFYVE9 ZHX3 ZIK1 ZKSCAN7 ZMYND12 ZNF10 ZNF114 ZNF134 ZNF174 ZNF184 ZNF20 ZNF219 ZNF256 ZNF266 ZNF273 ZNF282 ZNF285 ZNF286A ZNF287 ZNF30 ZNF304 ZNF319 ZNF346 ZNF35 ZNF37A ZNF382 ZNF385C ZNF391 ZNF408 ZNF433 ZNF44 ZNF440 ZNF446 ZNF461 ZNF474 ZNF48 ZNF491 ZNF497 ZNF529 ZNF534 ZNF543 ZNF555 ZNF566 ZNF567 ZNF569 ZNF57 ZNF570 ZNF593 ZNF598 ZNF599 ZNF625 ZNF629 ZNF649 ZNF664 ZNF680 ZNF696 ZNF721 ZNF724 ZNF738 ZNF746 ZNF764 ZNF777 ZNF782 ZNF850 ZNF853 ZNF875 ZNF878 ZNRF3 ZPBP ZRANB3 ZSCAN1 ZSCAN9 ZZZ3

Column: ncomms13331-s11.xlsx-Sheet1-Unnamed_1
Caption: Supplementary Data 10Overlap with public ChIPseq-RNAseq data
Genes (1744): A3GALT2 AACS AADAT AAGAB AASS ABAT ABCA3 ABI2 ACACA ACACB ACBD3 ACOT12 ACOT7 ACP6 ACSBG2 ACTA1 ACTR3B ADAM10 ADAM21 ADAM22 ADAM23 ADAM33 ADAMTS1 ADAMTS13 ADAMTS18 ADAMTS6 ADAMTS7 ADAMTSL2 ADARB1 ADAT1 ADAT2 ADCY1 ADCY2 ADCY5 ADCY8 ADCY9 ADD2 ADGRB2 ADGRD1 ADGRG6 ADK ADO ADORA2B ADSL ADSS1 AEBP1 AGBL2 AGBL5 AGL AGMAT AGO3 AHCY AHCYL1 AHI1 AHNAK2 AIFM2 AJM1 AK2 AKAP1 AKAP9 AKR7A3 AKR7L AKT1 AKT3 ALDH18A1 ALDH4A1 ALDH9A1 ALKBH3 ALKBH8 ALPK3 AMBN AMELX AMER2 AMOTL1 AMPD2 ANAPC1 ANGPTL7 ANK3 ANKRD13B ANKRD29 ANKRD30B ANKRD33B ANKRD34A ANKRD35 ANKRD36 ANKRD52 ANKRD7 ANO5 ANO8 ANTKMT AOC2 AOC3 AP1AR AP5B1 APBB2 APC2 APIP APLN APP AQP8 ARHGAP10 ARHGAP20 ARHGAP23 ARHGAP32 ARHGAP44 ARHGAP6 ARHGDIG ARHGEF25 ARHGEF9 ARID3C ARIH2 ARL6 ARL9 ARMC9 ARMH4 ARX ASAP2 ASCL5 ASIC1 ASNS ASPNAT ASS1 ASTN1 ASXL1 ATAD3A ATF5 ATG101 ATG4D ATIC ATMIN ATP10D ATP13A1 ATP13A4 ATP1A3 ATP23 ATP2B2 ATP2B3 ATP4A ATP8B3 ATPAF1 ATRN AURKC AVPR1B B3GALNT2 B3GAT2 B3GNT7 B4GALNT1 B4GALT2 B4GALT7 BACE1 BACH2 BAG2 BAHD1 BAIAP2L2 BAZ1B BBS4 BCAN BCAS4 BCAT1 BCKDHB BCL11B BCL2L11 BCL6 BCL9 BCOR BCR BDH1 BDH2 BEND3 BEND4 BEND6 BEST3 BIK BIVM BLTP2 BLTP3A BMP8A BMS1 BNIPL BOC BPHL BRF1 BRPF1 BRSK1 BSN BTBD1 BTBD3 BTBD6 C11orf91 C15orf61 C16orf46 C16orf86 C16orf96 C1orf198 C1orf56 C20orf144 C20orf202 C20orf96 C21orf91 C2CD2L C2CD3 C2orf78 C2orf81 C4orf46 C5orf63 C7orf57 C9orf50 CACFD1 CACHD1 CACNA1S CACNG3 CAD CADM4 CALHM1 CALML6 CALU CAMK2D CAMK4 CAMKV CAMSAP3 CAPRIN1 CARD9 CARMIL2 CASKIN1 CAV3 CAVIN4 CBFA2T2 CBS CBX6 CCDC134 CCDC136 CCDC14 CCDC27 CCDC38 CCDC6 CCDC69 CCDC74B CCDC78 CCDC80 CCDC85C CCDC86 CCDC87 CCDC89 CCER2 CCM2L CCNO CCNP CCT2 CCT8 CD200R1L CD320 CD81 CDC20B CDH15 CDH16 CDH17 CDH4 CDHR2 CDK13 CDK8 CDKN1C CDKN2AIP CDR2L CEACAM19 CECR2 CELF5 CELSR2 CEP104 CEP250 CEP70 CEP85 CERCAM CES3 CFAP119 CFAP20DC CFAP36 CFAP52 CFAP65 CGREF1 CHAC1 CHAF1A CHCHD3 CHCHD7 CHD1L CHD5 CHEK1 CHERP CHMP4B CHPF CHRNA3 CHRNB1 CHRNB4 CHRND CHST5 CIB2 CIBAR1 CILP CILP2 CIMIP5 CKM CLCN2 CLCN4 CLCNKA CLDN4 CLEC11A CLPTM1L CLUH CLVS1 CLYBL CMSS1 CMYA5 CNIH3 CNKSR1 CNNM1 CNNM2 CNOT12 CNPY2 CNR1 COA7 COBL COL1A1 COL4A1 COL4A2 COL7A1 COL8A2 COQ10A CORIN COXFA4L2 CPED1 CPLANE2 CPLX1 CPNE7 CPSF6 CPXM2 CRABP2 CRACR2B CRB2 CROT CRTAC1 CSF1 CSMD1 CSNK1E CSNK2A1 CSPG4 CSPG5 CSPP1 CTCF CTNNA2 CTNNBL1 CTU2 CTXN1 CUX1 CUX2 CYFIP1 CYFIP2 CYP1A2 CYP27B1 CYP2C8 CYP2D6 CYP4F11 CYP4V2 CYP4Z1 CYP51A1 CYSRT1 DAAM1 DACT3 DALRD3 DAPK3 DAZL DBI DBN1 DCAF4 DCAF4L1 DCHS2 DCLK2 DCLK3 DCT DCTD DDR2 DDX1 DDX19A DDX20 DDX25 DDX41 DDX51 DDX54 DEGS2 DENND5B DEPDC1B DERL3 DESI2 DFFB DGKD DGKH DGKI DHRSX DHX30 DHX32 DHX33 DHX37 DHX57 DIXDC1 DLAT DMBT1 DNAAF1 DNAAF5 DNAAF8 DNAAF9 DNAH11 DNAI4 DNAI7 DNAJC24 DNAJC5G DNMT3B DOK7 DPH2 DPP3 DPP6 DQX1 DRAXIN DRICH1 DRP2 DSTN DTWD2 DTX3 DUOX2 DUOXA1 DVL2 DVL3 DYM DYNC1I1 DYNC2LI1 DYRK3 DZANK1 DZIP3 E2F2 E2F3 EARS2 EDC4 EDIL3 EFCAB6 EFNB3 EFR3B EGR2 EIF2AK4 EIF4EBP2 EIF4ENIF1 EIF4G1 EIF4H EIPR1 ELAC2 ELAVL1 ELAVL3 ELF3 ELOA2 ELOVL6 EMC1 EML6 ENOPH1 ENTPD8 EOGT EPAS1 EPB41L1 EPB41L3 EPB41L4B EPB41L5 EPHA10 EPHA3 EPHA8 EPOP EPRS1 EPS8L2 ERBB4 ERC2 ERCC2 ERCC3 ERGIC1 ERICH4 ERP29 ESAM ESF1 ESM1 ESR1 ESRRG ESYT1 ESYT2 ESYT3 ETFA EXOG EXT2 EXTL1 EYA1 EYA4 F12 FABP5 FAH FAHD2B FAIM FAM107B FAM149A FAM167B FAM169A FAM171A2 FAM222A FAM227A FAM229B FAM3C FAM86B1 FANCD2OS FANK1 FASN FAT1 FBLIM1 FBLN7 FBN3 FBRSL1 FBXL16 FBXL18 FBXO10 FBXO22 FBXO25 FBXO4 FBXO43 FBXW12 FCHSD1 FDX1 FER1L6 FGD4 FGF11 FGF9 FGFR4 FHOD3 FKBP10 FKBP7 FLG FLNC FLRT1 FMNL2 FMO2 FMO3 FMO4 FMOD FNDC8 FOXE3 FOXF1 FOXF2 FOXI1 FOXRED2 FRMD5 FRMPD1 FSCN3 FSTL1 FTO FUCA2 FUT6 FZD2 G6PC2 GABRA2 GABRG1 GAL3ST3 GALNT14 GALNT15 GALNT16 GAN GAREM1 GARIN1B GARIN5A GAS2L2 GATAD1 GCAT GCGR GCSAM GCSH GEMIN4 GFER GFI1 GFOD2 GFPT1 GFRA3 GGA1 GIPR GIT1 GJA5 GK5 GLDC GLG1 GLRX5 GLT1D1 GLYR1 GM2A GMCL1 GNAT1 GNG3 GNL3 GOLGA6L10 GOLGA6L9 GOLGA7B GOLM2 GOT2 GPATCH4 GPD1 GPHRB GPI GPLD1 GPR137C GPR153 GPR179 GPR180 GPR26 GPR52 GPR62 GPR63 GPRASP3 GPT2 GRB10 GRB14 GREB1 GRID1 GRIK3 GRIN1 GRIP1 GRK1 GRK4 GRM4 GRSF1 GRXCR2 GSTM4 GTF2I GTF2IRD1 GTF3C1 GTPBP3 GTSE1 GUCA1A H2AZ2 H2BW2 HACD1 HACD3 HAGHL HAPLN2 HAS3 HCFC1 HCN2 HDAC1 HDAC3 HDAC9 HDGF HDGFL3 HDIP1 HECTD4 HES2 HES3 HGFAC HGS HHIPL1 HHLA1 HIBADH HID1 HIP1 HIRA HMCES HMGCS2 HNRNPR HOOK2 HOPX HORMAD2 HPCA HPGD HPSE2 HSD11B1L HSD17B12 HSP90AA1 HSPB6 HSPB7 HSPD1 HTR1D HUNK HYOU1 ICA1L ID4 IDH3B IFITM10 IFNLR1 IFT122 IFT140 IFT172 IFT22 IFT88 IGDCC4 IGFBP7 IGFL4 IGLL5 IGSF3 IGSF8 IKBKE IKZF2 IKZF4 IL13RA2 IL19 IL20 IL34 ILF3 IMMP2L IMPDH2 INA INHA INHBE INTS10 INTS15 INTS9 IP6K3 IPO5 IQCC IQCH IQGAP3 IRAG2 IRAK1BP1 IRF2BP1 IRF4 IRS1 ISG20L2 ISM2 ITIH1 JAG2 JARID2 JCHAIN JPH3 KATNAL2 KATNB1 KBTBD13 KBTBD4 KBTBD6 KCNC1 KCNC4 KCND3 KCNH8 KCNIP3 KCNJ11 KCNJ14 KCNJ2 KCNJ4 KCNJ6 KCNJ9 KCNMA1 KCNMB3 KCNMB4 KCNN3 KCNQ3 KCNQ5 KCNS3 KDELR2 KDM1A KDM1B KDM5B KHDC1L KHDC3L KHDRBS1 KIAA1958 KIF15 KIF24 KIF4B KIF5A KIF7 KLC2 KLHDC9 KLHL11 KLHL13 KLHL23 KLHL25 KLHL27 KLHL31 KLHL33 KLHL35 KLHL42 KLK14 KLKB1 KSR2 KTI12 KTN1 LAMA3 LAMP3 LARP1B LARS1 LARS2 LCK LCLAT1 LDLRAD4 LETM1 LGR6 LHX3 LIMA1 LIMK1 LIPC LIPI LMNB1 LMNB2 LONP1 LOXL4 LRP2 LRPPRC LRRC1 LRRC10 LRRC14B LRRC20 LRRC31 LRRC34 LRRC37A3 LRRC3B LRRC58 LRRC61 LRRD1 LRRIQ4 LRRN4CL LSM12 LTBP2 LTBP3 LTV1 LYPD1 LZTFL1 LZTS1 MACROD1 MACROH2A2 MAD2L2 MAGI1 MAGI2 MAN2A2 MANEAL MANSC4 MAP1B MAP2 MAP3K1 MAP3K4 MAP3K7CL MAP3K9 MAP6 MAP6D1 MAPK13 MAPK4 MAPKAPK2 MAPKAPK5 MARCHF9 MARK4 MARS2 MAST1 MBOAT1 MCCC2 MCF2L2 MCFD2 MCM7 MCRIP2 MDH1B MDH2 MDM2 ME2 MED24 MEGF8 MEIOC MEP1B METAP1D METRN METTL21C METTL2A MEX3A MEX3C MFGE8 MFSD2A MGAT5B MICAL3 MIER2 MINAR1 MINDY2 MIPEP MIXL1 MLEC MLN MMP11 MOBP MOK MPC1 MPP2 MPV17L MPZL1 MRAP2 MROH8 MROH9 MRPL16 MRPL19 MRPL42 MRPS25 MRPS5 MRTFA MS4A2 MSANTD1 MSH2 MSH4 MSH6 MTCL1 MTCL2 MTFMT MTHFD1L MTHFD2 MTIF2 MTMR2 MTOR MTRF1L MTSS2 MTX2 MUC20 MUL1 MYADML2 MYBBP1A MYBPC2 MYBPHL MYH10 MYH7B MYL3 MYLK MYLK2 MYLK3 MYO18B MYOG MYOM2 MYORG MYOZ1 MYRFL N4BP3 NAA60 NAB2 NABP2 NANP NAT10 NAT14 NAT16 NAXE NBEA NCKAP5 NCMAP NCOR1 NCR3LG1 NDC1 NDUFAF3 NDUFAF4 NECAB3 NECTIN1 NEK10 NELFA NELFCD NEU3 NEUROD2 NF2 NFATC1 NFATC4 NFS1 NFXL1 NHSL1 NIBAN3 NICN1 NIPA1 NIPA2 NIPAL1 NIPSNAP1 NIPSNAP2 NIT2 NKAIN3 NKPD1 NLE1 NLGN2 NLK NLN NNT NODAL NOL10 NOL4L NOLC1 NOMO1 NOP14 NOTUM NOXA1 NPAS1 NPAS4 NPC1L1 NPHP1 NPHP4 NPHS1 NPIPB6 NPM3 NPTXR NPW NR1I2 NR1I3 NR2C1 NR2F6 NR4A1 NRG3 NRG4 NRL NSD1 NSD2 NTN3 NUCB2 NUCKS1 NUDT10 NUDT17 NUDT21 NUDT6 NUMA1 NUP155 NUP210 NUP93 NWD1 NYNRIN OBSL1 ODAD1 ODC1 OLA1 OOSP1 OPN1SW OPN3 OR7D2 ORC6 OSCP1 OSR2 OTUD6B OTUD7A OVGP1 OXCT1 OXCT2 OXSM OXTR P3H4 P4HTM PA2G4 PABPC1L PABPC4 PAICS PALM2AKAP2 PANK1 PARD6A PARD6B PARP1 PARP3 PAXIP1 PBK PCBD1 PCBD2 PCBP3 PCBP4 PCCB PCDH9 PCGF6 PCSK4 PCSK9 PCYT1B PDCD11 PDE10A PDE12 PDE1C PDE4A PDE4C PDE6G PDIA6 PDPN PDRG1 PEBP1 PELI3 PELP1 PEX1 PEX5L PEX6 PFAS PFKM PGA5 PGBD1 PGM1 PHACTR1 PHC2 PHF14 PHKG2 PHLDB2 PHLPP1 PICK1 PIK3AP1 PIK3R3 PINX1 PIP4K2C PIP5K1B PIP5KL1 PITPNA PITPNM2 PITPNM3 PJVK PKDREJ PKHD1 PKIA PLA2G10 PLA2G15 PLA2G1B PLAGL2 PLCD4 PLCG1 PLCH2 PLCL2 PLD4 PLEKHA7 PLEKHA8 PLEKHH1 PLGLB1 PLP1 PLPP1 PLPP2 PLVAP PLXNB1 PM20D1 PMEPA1 PMS2 PNMA2 PNMA3 PNPT1 PODXL POFUT3 POGK POGLUT1 POLA1 POLD2 POLDIP2 POLM POLR1B POLR2D POLR3B POLR3G POLRMT POM121 POM121C POU2AF3 PPA1 PPA2 PPAN PPARA PPARGC1A PPFIA3 PPFIA4 PPM1E PPM1G PPM1H PPM1L PPP1CC PPP1R21 PPP2R2D PPP2R3B PPP2R5D PPP5C PRCP PRDM6 PRELID2 PRELID3A PRICKLE2 PRKCZ PRKDC PRKG1 PRKG2 PRKRA PRMT3 PRMT8 PROB1 PROM2 PROSER1 PROX1 PRPF19 PRPH PRR35 PRR7 PRSS50 PRSS55 PRSS56 PSAT1 PSEN2 PSMA8 PSMD14 PSMD2 PSMD3 PTCRA PTGER4 PTGES2 PTH1R PTHLH PTK7 PTN PTPMT1 PTPN2 PTPN21 PTPN7 PTPN9 PTPRB PTPRH PTPRK PTPRR PTPRU PTPRZ1 PURG PUS7 PVR PYCR1 PYROXD2 PYY QTRT1 R3HDM1 RAB11FIP3 RAB3IP RAB9B RABGAP1L RAD21L1 RAD54L2 RAE1 RALBP1 RANBP1 RANBP10 RAPGEF2 RAPH1 RARRES2 RASAL1 RASGRF1 RASGRP1 RASL10B RASL12 RBFOX2 RBM15 RBM15B RBMS2 RCC1L RCC2 RCOR1 RCOR2 REEP2 REEP6 RELL2 REV1 RFC3 RFC5 RFK RFWD3 RGL4 RGN RGS22 RGS8 RHBDF1 RHBDL3 RHEX RHO RHOBTB1 RHOBTB3 RHPN1 RIC8B RIMKLA RIMOC1 RIMS3 RIN1 RIOK2 RMND5A RNF144B RNF187 RNF208 RNF223 RNF4 RNF40 RNF41 ROPN1 ROPN1B ROR1 RPAP2 RPGRIP1L RRAD RRBP1 RRP15 RRP7A RSRC1 RTKN2 RTL1 RTL6 RTN4RL1 RUNDC1 RUNX1 RWDD4 RXFP3 RXYLT1 SACK1E SALL2 SAMD15 SAMD4A SAMD7 SARM1 SBK1 SCAI SCAP SCIN SCN5A SCO1 SCRT1 SCT SDC1 SDCBP2 SDHA SDR9C7 SELENOS SEMA3A SEMA4C SEMA6C SEPTIN1 SEPTIN3 SEPTIN4 SERAC1 SERPINI1 SETD1A SETD6 SETDB1 SFRP5 SGK2 SGSM3 SH3RF2 SH3YL1 SHANK1 SHISA7 SHMT2 SHOX2 SHPK SIAE SIGLEC11 SLAIN1 SLC10A5 SLC16A4 SLC16A8 SLC22A1 SLC23A3 SLC25A10 SLC25A12 SLC25A13 SLC25A15 SLC25A23 SLC25A33 SLC25A35 SLC25A41 SLC26A1 SLC26A9 SLC27A2 SLC28A1 SLC29A2 SLC29A4 SLC2A10 SLC2A11 SLC30A2 SLC30A3 SLC35D4 SLC35F2 SLC36A2 SLC36A3 SLC39A14 SLC39A5 SLC41A1 SLC45A2 SLC46A1 SLC47A2 SLC4A3 SLC4A4 SLC4A7 SLC4A8 SLC4A9 SLC51B SLC67A2 SLC6A13 SLC6A17 SLC6A18 SLC6A5 SLC7A1 SLC7A3 SLC9B2 SLCO5A1 SLIT2 SLX4 SLX9 SMAD5 SMAP1 SMARCA4 SMARCB1 SMARCC1 SMARCC2 SMARCD1 SMIM24 SMIM7 SMO SMOC1 SMS SNAPC4 SNCB SND1 SNED1 SNTA1 SNTB1 SNX24 SNX32 SNX33 SOCS6 SOCS7 SORBS2 SORD SORT1 SOWAHA SOX11 SOX5 SP4 SPA17 SPAG16 SPAG6 SPATA20 SPATA24 SPATA25 SPDEF SPEF1 SPEG SPIB SPINK2 SPINT1 SPIRE1 SPMAP2 SPMIP2 SPRED2 SPTBN2 SPTBN5 SRGAP3 SRR SRRT SSB SSC5D SSRP1 SSUH2 ST3GAL2 ST6GALNAC4 ST8SIA2 ST8SIA6 STAC STAC3 STIM2 STIP1 STK36 STK39 STKLD1 STON1 STOX1 STRBP STX18 STXBP4 SUCNR1 SV2A SYCE1 SYNGAP1 SYNPO2L SYT5 SYTL2 SYVN1 TACC2 TAF1B TAF6 TBC1D1 TBC1D24 TBC1D3 TBC1D32 TBC1D7 TBC1D8 TBPL2 TBX4 TCERG1L TCF3 TCP10L TEAD4 TEKT2 TEKT3 TENM2 TENM4 TEX11 TEX14 TFDP2 TGFB3 TGFBR2 TGFBR3L THAP3 THBS3 THOC5 THOP1 THRA THSD1 TIFA TIMCC TIMM29 TIMM44 TIPRL TLE6 TLN2 TM6SF1 TM7SF2 TMEM117 TMEM128 TMEM132A TMEM132B TMEM132D TMEM135 TMEM150A TMEM151A TMEM151B TMEM183A TMEM184B TMEM198 TMEM200C TMEM201 TMEM231 TMEM232 TMEM247 TMEM266 TMEM35A TMEM38A TMEM54 TMEM59L TMEM64 TMEM67 TMEM72 TMEM9 TMEM97 TMPO TMPRSS9 TMSB15B TNFRSF13B TNNC2 TNNI1 TNPO2 TOMM34 TOMM40 TOP1MT TOP3A TP53AIP1 TP53BP1 TPP2 TPRN TPST1 TRAF5 TRAF7 TRIM16 TRIM17 TRIM37 TRIM54 TRIM72 TRIT1 TRMT44 TRMT61B TRO TRRAP TSFM TSHR TSLIG3B TSNAXIP1 TSPAN31 TSPAN4 TSR1 TSSK6 TTC19 TTC24 TTC8 TTF2 TTI2 TTL TTLL1 TTPAL TUBA3E TUBB2B TUBB3 TUBB4A TUBE1 TUBGCP4 TUBGCP5 TUFM TULP4 TVP23C TWSG1 TXLNA TXNDC12 TXNDC16 TXNDC8 TYSND1 TYW1 UAP1 UAP1L1 UBA2 UBA5 UBE2G1 UBE2I UBE3D UBN2 UBQLN4 UBXN11 UBXN2B UCN2 UGDH UGT3A1 UGT8 ULBP3 UNC5B UNC5D UPF1 UPK1A URB2 USB1 USP13 USP39 USP43 USP49 USP7 UTP18 UTP20 UTP4 VAC14 VANGL2 VARS1 VARS2 VASH2 VDAC1 VEGFC VGF VPS13A VPS13B VPS37D VSIG2 VTN VWA8 VWC2 VWCE WAPL WDR19 WDR20 WDR33 WDR35 WDR36 WDR43 WDR59 WDR64 WDR86 WIZ WTIP WWC3 WWOX XIRP1 XPO5 XPOT XXYLT1 XYLT1 XYLT2 YARS1 YTHDF1 YTHDF2 ZAP70 ZBED3 ZBED4 ZBTB2 ZBTB35 ZBTB39 ZC3H12B ZC3H7B ZC3H8 ZCCHC18 ZDHHC14 ZFHX2 ZFP1 ZFP30 ZFP36L1 ZFP64 ZFP82 ZFYVE21 ZFYVE9 ZHX3 ZIK1 ZKSCAN7 ZMYND12 ZNF10 ZNF114 ZNF134 ZNF174 ZNF184 ZNF20 ZNF219 ZNF256 ZNF266 ZNF273 ZNF282 ZNF285 ZNF286A ZNF287 ZNF30 ZNF304 ZNF319 ZNF346 ZNF35 ZNF37A ZNF382 ZNF385C ZNF391 ZNF408 ZNF433 ZNF44 ZNF440 ZNF446 ZNF461 ZNF474 ZNF48 ZNF491 ZNF497 ZNF529 ZNF534 ZNF543 ZNF555 ZNF566 ZNF567 ZNF569 ZNF57 ZNF570 ZNF593 ZNF598 ZNF599 ZNF625 ZNF629 ZNF649 ZNF664 ZNF680 ZNF696 ZNF721 ZNF724 ZNF738 ZNF746 ZNF764 ZNF777 ZNF782 ZNF850 ZNF853 ZNF875 ZNF878 ZNRF3 ZPBP ZRANB3 ZSCAN1 ZSCAN9 ZZZ3

Column: ncomms13331-s11.xlsx-Sheet1-Unnamed_10
Caption: Supplementary Data 10Overlap with public ChIPseq-RNAseq data
Genes (9): ADCY1 C21orf91 CACNA1S GUCA1A HSPB6 LRP2 MYBPHL SNCB XYLT1

Column: ncomms13331-s11.xlsx-Sheet1-Unnamed_11
Caption: Supplementary Data 10Overlap with public ChIPseq-RNAseq data
Genes (65): ACTR3B ADSS1 AHCY AK2 ATP2B2 BCAT1 C2CD2L CAMK2D CAMK4 CCDC86 CRB2 DAAM1 DACT3 DGKD DNAAF5 E2F3 EGR2 FAM107B FAM3C FOXF2 GALNT14 GRID1 HDAC9 HIP1 HMCES INA IRAG2 IRS1 KCNMB3 KLHL25 MAP3K1 NAB2 NAT10 NECTIN1 NELFA NOLC1 NPAS4 PIK3AP1 PLCL2 PPA2 PRELID2 PRMT3 RAPGEF2 RTL6 RUNX1 SAMD4A SBK1 SCIN SDC1 SLC4A3 SPRED2 SRGAP3 TEX14 TGFBR2 TMEM183A TMEM266 TNFRSF13B TWSG1 UBN2 VAC14 VEGFC VWC2 WDR19 WIZ ZFP36L1

Column: ncomms13331-s11.xlsx-Sheet1-Unnamed_12
Caption: Supplementary Data 10Overlap with public ChIPseq-RNAseq data
Genes (25): AK2 ATP2B2 DAAM1 DACT3 EGR2 HDAC9 HDGF HGS ILF3 IRAG2 MEX3A NELFA NOMO1 NPAS4 NUP155 PLCL2 PPM1G PRMT3 RUNX1 SLC4A3 TCF3 TRAF5 VEGFC WDR20 ZFP36L1
